Gene lists read by software from the paper's tables and supplementary files (Rummagene). Names were converted to human gene symbols, whatever the organism studied; row order is not kept.

Genes (7): CAT, CDK1, SLC2A1, SLC2A3, SLC2A4, TNFRSF10B, TNFSF10
Column: 41598_2024_79698_MOESM8_ESM.docx-0-Gene

Paper: PMC11574108
